Paper: PMC4290599
Gene lists read by software from the paper's tables and supplementary files (Rummagene). Names were converted to human gene symbols, whatever the organism studied; row order is not kept.

Column: 1471-2164-15-S9-S15.nxml--Gene_symbol
Caption: Tables 3 and **4**  G4 density of each gene computed from the results of the HMM-based model 4MAWBPEGFRMGC4707TJP2RGS6KIAA2010IFRD1BPGMC14orf138RAP1BSUNC1DNAJA5SYNJ1NT5C3ZCCHC11KRIT1CNOT4FMO3PPP1R9AFLJ20097PHF14GMFBTFECCOMMD6USP42
Genes (22): RAB37 TRAF7 ZAP70 BEX3 TRMT2A DIP2A IMPDH1 ITM2C PLEKHH1 SF1 SEMA5B FOXM1 CCM2 UPP1 SRRT FUS SLC37A3 SP8 ZNF32 ERCC1 AHNAK FPR2

Column: 1471-2164-15-S9-S15.nxml--Gene_symbol_1
Genes (23): COMMD6 VCPKMT EGFR USP42 TJP2 PHF14 PBLD IFRD1 KRIT1 PPP4R3A SYNJ1 PPP1R9A DNAJC21 CNOT4 TUT4 RGS6 SUN3 GMFB NT5C3A BPGM TFEC RAP1B FMO3
